Paper: PMC9518490
Source: Rummagene, which extracts columns of genes from supplementary tables. Genes are given as human symbols even where the study used another organism, and not in the table's order.

Column: ijerph-19-10956.nxml--Unnamed_4
Caption: in the I-CARE intervention, all but one dyad (two sisters) had a spousal relationship. **Table 2**  Demographic characteristics of participants (N = 9 caregiving dyads)IDC1C2C3C4C5C6C7C8C9
Genes (8): C2, C3, C4A, C5, C6, C7, C9, ID1
